Source: Rummagene, which extracts columns of genes from supplementary tables. Genes are given as human symbols even where the study used another organism, and not in the table's order.

Genes (37): PHF2, ITGA6, TOP2A, PBK, AURKA, MKI67, TPX2, DUT, H1-3, H1-5, KPNA2, ARL6IP1, TK1, STMN1, PTGES3, PRIM2, CDK1, RCN1, CENPE, H3C15, RB1, CKS1B, PRDX3, BIRC5, CSTB, TPM2, ANLN, PCNA, TFAM, RACGAP1, STMN2, NCAPG2, NCAPD3, UBE2C, CBX5, STIP1, CD151
Column: CAS-116-2413-s011.xlsx-Table_1-Table_S3_List_of_37_proteins_with_expression_ratios_-1_0_by_log2_conversion_after_OXTR_knockdown_compared_with_controls_in_NCI-H2052_and_NCI-H2373_cells

Paper: PMC12400060
